Paper: PMC5008359 (part 1 of 2)
Source: Rummagene, which extracts columns of genes from supplementary tables. Genes are given as human symbols even where the study used another organism, and not in the table's order.

Column: oncotarget-07-22245-s003.docx-0-Expected
Genes (56): ACTN4, ADGRG1, AGR2, ARID1A, ATP5IF1, C1QL4, CBL, CD24, CDCA4, CDKN1C, CDKN2C, CDKN2D, COMMD5, DACT3, DAXX, DBI, DNAJA3, DNAJB6, EI24, EIF1, EMD, ERF, FBXO2, GADD45A, GNE, GPI, HMGB3, HSPA1B, IFITM1, LAMA5, LGALS7, MAFG, MED25, MNX1, MSX1, MTA1, MUL1, MXD4, NDUFS3, NFKBIB, NR2F2, NUMA1, PCBP4, PEBP1, PKD1, PLAAT1, RALBP1, RNH1, RPL26, SH2B3, SIGIRR, SREBF1, TSC22D3, TXNIP, UCP2, UXT

Column: oncotarget-07-22245-s003.docx-0-Expected_2
Genes (424): ABI2, ACER3, ACSL4, ACTB, ACTL6A, ACVR1, ACVR2A, ADAM10, ADAM17, ADAM9, ADAR, ADCY3, AFAP1, AGGF1, AGO2, AGO3, AHR, AKAP13, AKIRIN1, AKR1C3, AKT2, ALCAM, AMACR, AMD1, ANGPTL4, ANXA2, API5, APP, ARFGAP3, ARFGEF1, ARHGAP1, ARHGEF6, ARRB2, ASCC3, ASPM, ATMIN, ATP7A, AURKA, B4GALT6, BARD1, BCAT1, BCL2A1, BIRC2, BIRC3, BIRC5, BIRC6, BLM, BMAL1, BMPR1A, BPNT1, BUB3, C1GALT1, C1GALT1C1, CALCRL, CAMK2D, CAPN2, CASP6, CBX2, CCDC6, CCL20, CCN1, CCN2, CCNA2, CCNB1, CCNDBP1, CCPG1, CCT2, CD151, CD164, CD2AP, CD44, CD46, CD59, CD81, CDC14B, CDC16, CDK13, CDK19, CDK2, CENPF, CEP43, CERK, CHUK, CIAO1, CISD2, CITED2, CLIP1, CLN3, CNOT2, CSNK1G3, CSNK2A1, CTNNB1, CTTN, CUL1, CUL4A, CX3CL1, CXCL1, CXCL2, CXCL8, CXCR4, CYP2J2, DDAH1, DDX17, DDX21, DDX5, DENND2B, DICER1, DKK1, DLGAP5, DLL1, DNAJA2, DNM1L, DOCK1, DSG2, DUSP10, DUSP6, E2F3, E2F5, E2F6, EBI3, ECT2, EGFR, EGR1, EIF2B2, ELMO2, EML4, EOMES, EPAS1, EPS8, ERBB2, ERCC1, ERO1B, ETV4, EXOC5, EXT1, EXTL3, EZH2, F2R, F2RL1, FAS, FAT4, FBXW11, FER, FGFR4, FIS1, FKBP1A, FKBP1B, FNDC3B, FNTB, FOS, FOSL1, FOXQ1, FYN, GAB2, GAD1, GCH1, GCLC, GCNT2, GFM1, GJC1, GLB1, GLDC, GNAQ, GOLPH3, GPR3, HAS2, HEYL, HGF, HIP1, HMGA1, HMGCR, HNRNPK, HSPA4, ICAM1, IDE, IDH2, IER3, IFNAR2, IL13RA1, IMPACT, ITGA2, ITGAV, ITGB1, ITGB4, JAK1, JAK2, JUN, KATNA1, KDM5B, KIF11, KIF18A, KIF20B, KIF2A, KMT2C, KMT2E, KMT5B, KPNA2, KRAS, LAMC1, LAP3, LARP1, LATS2, LBR, LCN2, LEPR, LIN28B, LSM1, LTB, MALT1, MAP2K1, MAP2K4, MAP2K5, MAP3K11, MAP3K4, MAP3K7, MAP4K4, MAPK1, MAPK13, MAPK9, MCL1, MCM9, MKNK1, MMP25, MSH3, MSRA, MTDH, MTOR, MUC1, MYD88, MYOF, NAE1, NAMPT, NASP, NBN, NCCRP1, NCK1, NCOA2, NEDD4L, NFATC3, NFKB1, NFKB2, NFKBIA, NFS1, NFYA, NOC3L, NOD2, NPC1, NQO1, NR2C2, NRG1, NRIP1, NUDCD3, NUP98, OPA1, OPTN, OSBPL1A, P4HA1, PAK2, PALLD, PAPSS2, PDE4D, PDE5A, PDGFC, PDPK1, PFKFB3, PHIP, PIGN, PIK3C2A, PIK3C2B, PIK3CA, PIK3CB, PIK3R1, PIK3R2, PLAU, PLCE1, PLCG2, PLD1, PLK2, PLS3, POT1, PPIA, PPP1CA, PPP1R13L, PPP3CB, PRCC, PRKAA1, PRKAR1A, PRKCA, PRKD3, PRMT6, PRPS2, PSME3, PTGER4, PTHLH, PTPN13, PTPN3, PTPRA, RAB1A, RAB22A, RAB28, RAB5A, RAC1, RAD50, RAF1, RALA, RAN, RBBP9, RBCK1, RBM3, RCAN1, RCL1, RECK, RECQL, REL, RFC1, RFC3, RGPD8, RHOQ, RIGI, RIMS3, RIOX2, RIPK1, RIPK2, RNF144B, RNF20, RNMT, RPRD1B, RPS6KA3, RRM2, S1PR3, SDC4, SDCBP, SEMA4C, SEMA4D, SERPINE1, SERTAD1, SGK1, SGK3, SHMT1, SLC12A2, SLC20A1, SLC2A1, SLC30A6, SLC52A1, SLC8B1, SMARCB1, SMC3, SMO, SOCS2, SOX8, SPAST, SPTBN1, SRSF5, SS18, SSR1, STAG1, STAM2, STAT4, STAT5B, STAT6, STEAP2, STK24, STK38, STK38L, STK39, STT3B, TAB2, TADA3, TAF9B, TBX1, TDG, TESK1, TFDP1, TGIF1, THOC1, TICAM1, TIMP1, TIRAP, TLN1, TNF, TNFAIP8, TOP1MT, TP53BP1, TPR, TRADD, TRIM39, TRIO, TRPC1, TTLL4, TXNDC5, TYMS, UBE2A, UBR5, UFL1, UGCG, ULBP1, UPP1, USO1, USP18, USP22, USP47, VANGL1, VASP, VCL, VEGFC, VGF, VIRMA, VMA22, WAPL, WASF2, WRN, WWC1, WWTR1, XRCC4, XRCC5, YAP1, YEATS4, YES1, ZBED1, ZEB1, ZMYM2, ZNF16, ZNF451, ZPR1

Column: oncotarget-07-22245-s003.docx-0-Inversely_related
Genes (110): ABCG1, ACLY, AHNAK, ARF1, ATP5MC1, BASP1, BCL2L1, C1QBP, CBS, CBX7, CCNF, CDC25B, CDC42, CDK6, CISD1, CORO1B, COX17, CRCP, CREB1, CSF2RA, CTSB, CTSD, CYBA, DCLRE1A, DEPTOR, DIDO1, DIXDC1, DPYSL2, DVL2, DYRK1B, E2F4, EDF1, ELAVL1, EMP1, ETS1, EWSR1, FASN, GLRX, H2AX, H3-3B, HES6, HMGB1, HMGB2, HOXC6, HSPA5, ICMT, IL11, ILF3, ISG15, ISG20, LEP, LGALS1, LMNA, LRPAP1, MCM4, MCM8, MED1, MGAT3, MRTFA, MVP, MXD3, NAA38, NACA, NAP1L1, NCOR2, NDEL1, NME3, NOLC1, NOP58, NSA2, ODC1, PEG10, PFDN5, PIM3, PIP4K2B, PLAC8, POLR2L, PPL, PSMA4, PTGDS, PTPMT1, RANBP1, RCE1, RPS15A, RPS9, S100A13, S100A4, S100A6, SEC61G, SELENOK, SERPINH1, SET, SHC1, SLC25A33, SLC44A4, SNX12, SPTAN1, SRF, STX3, SUMO1, SUMO2, TBP, TFF3, TLE5, TPD52, ULK1, VEGFB, VKORC1, WLS, YWHAG

Column: oncotarget-07-22245-s003.docx-0-Inversely_related_2
Genes (243): AATF, ABCC1, ABCC5, ABI1, ABLIM1, ABTB1, ADIPOR1, AKAP12, AKTIP, ANXA7, APBB2, APPL1, ARID4A, ARID4B, ARRDC3, ASNS, ASPH, ATF2, ATG5, ATG7, AXIN1, B3GNT2, B3GNT5, BACH2, BAG6, BHLHE40, BMPR2, BTG2, CAPRIN1, CAPRIN2, CASK, CASP2, CASP3, CASP7, CAST, CAT, CAV1, CBFB, CBLB, CCNG2, CD40, CD83, CDK11B, CDK8, CDKN1A, CHEK2, CRLF3, CSE1L, CSNK1A1, CTBP2, CTCF, CTH, CTNNA1, CTNNBIP1, CUL2, CYLD, CYP2S1, DAB2, DCBLD2, DCUN1D3, DDX3X, DNER, DNM2, DUSP1, DUSP5, DYNC1H1, DYRK1A, E2F7, EFNA1, EGR2, EIF2AK2, EIF4G2, ELF1, EMILIN2, ENPP1, EPHX2, ERRFI1, FBLN1, FBXO11, FKTN, FOXF2, FRMD6, G3BP1, GABPB2, GEM, GSDME, HAS3, HES1, HNRNPL, IFIT3, IFNGR1, IFNL2, IFNL3, IFT57, IGFBP4, INPPL1, IQGAP1, IRF1, ITGA6, ITPR1, IVNS1ABP, JARID2, JUNB, KDM3B, KEAP1, KIF23, KIFAP3, KLF10, KLF6, KLK3, KRIT1, KRT19, LAT2, LIFR, LIPA, MACROH2A1, MAPT, MCRS1, MERTK, MIB1, MINDY3, MINPP1, MORC3, MXD1, NABP1, NDFIP1, NFE2L2, NME6, NOTCH2, NPTX1, OAS3, OSBPL2, P4HA2, PAK1IP1, PARG, PARP10, PBRM1, PCYOX1, PEX2, PHF14, PHLDA1, PIAS3, PKP2, PLOD2, PMP22, PNPT1, PPARA, PPARG, PPM1A, PPP2CA, PPP2R1B, PPP2R2C, PPP2R5C, PRKN, PROS1, PTPN12, PTPN2, PTX3, QPCT, RAD17, RANBP9, RAPGEF2, RASA1, RB1, RB1CC1, RBL2, RBM5, RCHY1, RHOB, RHOH, RNASEL, RND3, RNF10, RNF111, RNF14, RNF144A, RNF4, ROCK1, ROCK2, S100A11, SAV1, SEC23A, SERINC3, SERPINA3, SESN1, SFN, SGPL1, SLC71A1, SMAD3, SMAD4, SMYD2, SOCS6, SOX17, SPRED1, SPRY1, SPRY2, SPRY4, SRM, STAT1, STEAP3, STRN, STX2, TAB3, TAF6, TANK, TAP1, TAX1BP3, TBK1, TCF12, TES, TFPI, TFPI2, TGFBR2, TICAM2, TJP1, TLR6, TMEM127, TNFAIP3, TNFRSF1A, TNFRSF1B, TNFRSF21, TOM1L1, TOP1, TOPBP1, TP53BP2, TRIB1, TRIB3, TRIM21, TRIM24, TUSC2, UBE2D3, UBIAD1, ULK2, USP16, VAMP7, VHL, VLDLR, VPS39, WDR48, WIPF1, WTAP, YWHAZ, ZFP36

Column: oncotarget-07-22245-s003.docx-1-Expected
Genes (66): ACLY, ADRM1, AGR2, BOK, BRMS1, CD24, CDC42, CDK6, CDKN1C, CDKN2C, CSF2RA, CTSB, CYBA, DAXX, DNAJA3, DPM3, EGLN2, EMP1, ENDOG, ETS1, FAM162A, FAU, GADD45A, H1-2, H2AX, HMGB1, HMGB2, HS1BP3, IL10, IL17RD, ISG15, ITGB3BP, LAMA5, LAMP1, LGALS1, LGALS7, MAP3K12, MED1, MRPL41, MT1F, MVP, MYH9, NCOR2, NFKBIB, NME3, NUMA1, PEBP1, PLAAT1, PRAF2, PRELID1, PRPS1, PRR7, PTGDS, PTRH2, RASSF6, S100A6, SET, SHC1, SMARCC1, SREBF1, SUMO1, TGFBI, TLE5, TMEM107, TXNIP, UBE2L3

Column: oncotarget-07-22245-s003.docx-1-Expected_2
Genes (386): AATF, ABCC1, ABCC5, ABCE1, ACSL4, ADA, ADAM17, ADAR, ADH5, AGGF1, AGO2, AGO3, AHR, AKAP12, AKT2, ALCAM, AMACR, ANGPTL4, ANXA2, ANXA4, ANXA5, ANXA7, API5, APIP, ARHGAP1, ARRB2, ASNS, ATMIN, ATP11C, ATP2B1, ATP2B4, ATP2C1, ATP7A, AURKA, AVEN, BABAM2, BAZ1A, BBS2, BCL2A1, BCL2L13, BHLHE40, BIRC2, BIRC3, BIRC5, BIRC6, BTG2, CALCRL, CAPRIN1, CAST, CAT, CAV1, CBFB, CBLB, CCDC47, CCN1, CCN2, CCNI, CCT6A, CD151, CD164, CD2AP, CD44, CD46, CD59, CDCP1, CDK8, CDKN1A, CENPF, CERK, CERKL, CERS2, CERS6, CES1, CHMP2A, CHUK, CISD2, CITED2, CKAP5, CLN3, CNOT2, CPEB4, CTBP2, CTCF, CTNNB1, CTNNBIP1, CTTN, CUL1, CUL2, CXCL1, CXCL2, CXCL8, CYB5A, CYP2J2, DCAF7, DCTN1, DEK, DHX9, DICER1, DLL1, DPP8, DPYD, DSP, DUSP1, DUSP10, DYNC1H1, E2F6, E2F7, EFEMP1, EFNA1, EGFR, EGR2, EIF4G2, EOMES, EPAS1, EPB41, ERBB2, ERC1, ERCC1, ERCC5, EXOC2, EZH2, FANCL, FAT4, FBLN1, FBXL5, FBXO5, FER, FIGNL1, FSTL1, GAB2, GCLC, GEM, GJC1, GLIS3, GLO1, GLUD1, GPHN, GPN1, GRB10, GSTA2, HADHA, HAS2, HDAC9, HEXB, HEYL, HGF, HIPK3, HLA-F, HMGA1, HMGCR, HNRNPK, HSD17B4, HSPA4, IDH2, IFI6, IFIT3, IFNGR2, IFNL2, IGFBP4, IPPK, IREB2, IRF2, ITGA2, ITGAV, ITGB4, IVNS1ABP, JAK2, JUNB, KIF11, KIF14, KIFAP3, KLF6, KLK3, KPNA2, KRT19, LEPR, LGMN, LIN7C, LRP8, MAN2A1, MAP2K1, MAP3K4, MAP3K7, MAPK1, MBTPS1, MCL1, MCPH1, MCRS1, MERTK, MKNK1, MSH3, MSRB3, MTDH, MTM1, MTMR2, MTOR, MUC1, MXD1, MYO6, NABP1, NAMPT, NBN, NCEH1, NCOA2, NDST1, NEK1, NEK6, NFE2L2, NFKB1, NFKB2, NFKBIA, NFYA, NPAS2, NPC1, NPHS1, NR2C2, NSF, NUDCD3, OPA1, OPTN, PAF1, PAFAH2, PALLD, PARP16, PCID2, PCNA, PDE4B, PDE4D, PDE9A, PDGFC, PDPK1, PEX11B, PHIP, PIGA, PIK3CA, PIK3CB, PIK3R1, PLAU, PLCG2, PLD1, PLK2, PLS1, PLTP, PON2, POT1, PPARA, PPIA, PPID, PPP1R13L, PPP1R2, PPP2R1B, PPP2R2A, PPP2R5C, PPP3CB, PRCC, PRKAA1, PRKAA2, PRKAG1, PRKCA, PRKD3, PRKN, PROS1, PSMB8, PTHLH, RAB28, RABGGTA, RAD50, RAF1, RB1, RB1CC1, RBCK1, RBL2, RBM3, RCAN1, RECQL, REL, RELB, RETREG1, RFC1, RGPD8, RHBDD1, RND3, RNF19A, RNF4, RPS6KA3, RRAS2, RRM2, RRM2B, S100A11, S1PR3, SCARB2, SELE, SELENON, SERP1, SERPINA3, SERPINE1, SERPINI1, SETX, SFN, SGK1, SGK3, SIAH2, SLC12A2, SLC20A1, SLC29A2, SLC2A1, SLC40A1, SLC4A7, SLC9A4, SMARCA5, SMO, SNX7, SOCS2, SON, SORBS2, SOX21, SOX8, SP3, SPG7, SPINT1, SPRY2, SQSTM1, SRI, SRSF8, SRXN1, ST3GAL1, STAT5B, STAT6, STK40, TAB2, TAF9B, TANK, TAX1BP1, TBC1D15, TBK1, TCERG1, TGFBR2, THOC6, TIMP1, TLR6, TMBIM6, TMX1, TNFAIP3, TNFAIP8, TOP2B, TOPBP1, TP53BP1, TPM3, TPR, TRIB1, TRIM24, TRIM39, TRPC1, TXNDC5, TXNRD1, TYMS, UBA3, UBE2V1, UBR2, UGCG, USP18, USP22, USP47, VAC14, VAMP3, VASP, VCL, VEGFC, VPS13A, VPS41, VPS4B, WAPL, WASF1, WEE1, XPO1, XRCC4, XRCC5, YAP1, YEATS4, YWHAZ, ZEB1, ZFP82, ZMYM2, ZNF16, ZNF184, ZPR1

Column: oncotarget-07-22245-s003.docx-1-Inversely_related
Genes (93): ABCG1, ACO2, APRT, ARID1A, BCL2L1, BCL2L12, CALM3, CALR, CAMK2G, CBL, CBS, CBX4, CDKN2D, CREB1, DAG1, DDIT4, DEPTOR, DIDO1, DMC1, DNAJB6, DYNLL1, E2F4, EBAG9, EI24, ELAVL1, EMD, ERF, EWSR1, FASN, FBXO2, GADD45GIP1, GPI, GPX4, HOXC6, HSPA1B, HSPA5, HSPBP1, HSPE1, ICMT, IL11, ILF3, INTS1, LAMTOR5, LEP, LMO4, LRPAP1, MAFG, MAPKAP1, MEF2D, MGAT3, MRTFA, MSX1, MXD3, NAA38, NDEL1, NKX6-2, NOLC1, NUAK1, NUF2, ODC1, OSCAR, PEG10, PI4KB, PIM3, PINK1, PKD1, PLAC8, PLEC, PTPMT1, RGS10, S100A4, SEC61G, SERPINH1, SIGIRR, SRF, STX8, STXBP1, TAF10, TAOK3, TBP, TFF3, TNNI3, TPD52, TRIAP1, TSC22D3, TUB, UBQLN1, UXT, VEGFB, WDR4, WFS1, YWHAE, YWHAG

Column: oncotarget-07-22245-s003.docx-1-Inversely_related_2
Genes (284): ACTL6A, ADRB1, AFAP1, AIFM1, AKR1C3, ALDH1A3, ANKRD1, ANTXR2, APOBEC3B, APP, APPL1, ARHGEF3, ARHGEF6, ARHGEF7, ARL8B, ATF2, ATG16L1, ATG4A, ATG5, ATG7, ATP1A1, ATP2A2, ATP6AP2, ATXN3, AXIN1, B4GALT5, BACH2, BAG6, BARD1, BID, BLM, CAPN2, CAPRIN2, CASP2, CASP3, CASP6, CASP7, CCDC6, CCNB1, CCNC, CCNT1, CD40, CD69, CDK2, CERS5, CHEK2, CKAP2, CSE1L, CSNK2A1, CTH, CTNNA1, CTSL, CX3CL1, CXCR4, CYLD, DAB2, DCUN1D3, DDX20, DDX3X, DDX5, DEDD, DEPDC1, DKK1, DNM1L, DNM2, DOCK1, DSG2, DUSP6, E2F3, EBF4, ECT2, EGR1, EIF2AK2, ELF4, EMILIN2, F2R, F2RL1, FAF1, FAS, FGFR4, FIS1, FKBP1A, FOS, FOSL1, FOXF2, FRMD6, FYN, GCH1, GFPT1, GMCL1, GNAQ, GPR37, GSR, GULP1, HAS3, HES1, HIP1, HMOX2, ICAM1, ICAM3, IDE, IER3, IFIH1, IFNAR2, IFNGR1, IFT57, IL17RA, IL1R1, ING3, IRF1, ITGA6, ITGB1, ITPR1, JAK1, JUN, KEAP1, KLRF1, KRAS, KYAT1, LATS2, LCN2, LGALS8, LIPA, LTB, M6PR, MAL, MALT1, MAP2K3, MAP2K4, MAP2K5, MAP3K11, MAP3K20, MAP3K8, MAP4K4, MAPK13, MAPK9, MAPT, MBD1, MCOLN3, MCU, MELK, MIB1, MX1, MYD88, NAE1, NCK1, NFKBIZ, NLRX1, NOTCH2, NPTX1, NQO1, NRG1, NSMAF, OAS1, OAS3, OLR1, OMA1, PAK2, PARG, PARP14, PDCD6IP, PDE5A, PERP, PHLDA1, PIAS3, PIK3R2, PKN2, PMP22, PNPT1, PPARG, PPM1A, PPP1CA, PPP2CA, PPP2R5A, PRKAR1A, PRKDC, PRKRA, PRMT2, PSEN2, PSME3, PTGER4, PTPN13, PTPN2, PTPRA, QKI, RAB1A, RAB22A, RAC1, RANBP9, RAPGEF2, RASA1, RBM5, RECK, REPS2, RFK, RHOB, RHOH, RIGI, RIPK1, RIPK2, RNASEL, RNF144B, ROCK2, SAV1, SCP2, SDC1, SDC4, SEC23B, SENP2, SERINC3, SESN2, SGPL1, SH2D4A, SH3RF1, SHQ1, SIK1, SLC25A24, SLC25A38, SLC47A1, SMAD3, SMAD4, SNAP25, SP110, SPAG5, SPATA2, SPTBN1, SRPX, STAG1, STAM2, STAP2, STAT1, STAT4, STEAP3, STK24, STK38, SUB1, TAF6, TBCCD1, TCF12, TFDP1, TFDP2, TFPI, TFPI2, THAP1, THOC1, TIA1, TICAM1, TICAM2, TIRAP, TJP2, TLR1, TMEM158, TNF, TNFRSF10A, TNFRSF1A, TNFRSF1B, TNFRSF21, TOP1, TP53BP2, TRADD, TRIB3, TRIM13, TRIM21, TRMT11, TSC22D2, UACA, UBE2K, ULBP1, ULK2, USP12, VGF, VHL, WDR48, WIPF1, WTAP, WWC3, XPC, XPR1, YES1, ZFAND5, ZFP36, ZFYVE16, ZMYND11, ZNF274

Column: oncotarget-07-22245-s003.docx-2-Expected
Genes (7): BRMS1, CMTM8, DNAJA3, DNAJB6, DPYSL2, LAMA5, MYH9

Column: oncotarget-07-22245-s003.docx-2-Expected_2
Genes (119): ACSL4, ACTA2, ADAM10, ADAM17, AFAP1, AKAP11, ALCAM, ANKRD28, ANXA2, APP, ARFGEF1, ARRB2, AURKA, BMPR2, CAPN2, CAV1, CCL20, CCN1, CCN2, CD151, CD40, CD44, CD81, CDCP1, CDKN1A, CSE1L, CTBP2, CTNNAL1, CTNNB1, CTTN, CUL4A, CX3CL1, CXCL8, CXCR4, CYP2J2, DAB2, DNM2, DOCK1, E2F5, ECT2, EGFR, EGR1, EIF2AK2, ERBB2, ETV4, EZH2, F2R, F2RL1, FER, FNBP1L, FOSL1, FOXQ1, FYN, GAB2, GNAI3, GOLPH3, HAS2, HAS3, HGF, HNRNPK, IQGAP1, ITGA2, ITGA6, ITGAV, ITGB1, ITPR1, JAK1, JAK2, JUN, KPNA2, KRAS, LIN28B, LMO7, LTBP2, MAP2K1, MAP3K7, MAP3K8, MAP4K4, MAPK1, MERTK, MTDH, MTOR, MUC1, NOTCH2, NRG1, PAK2, PLAU, PLD1, PRKCA, PRMT6, PTGER4, PTHLH, RAB21, RAC1, RANBP9, RHOB, RIGI, RPS6KA3, S1PR3, SDCBP, SERPINE1, SFN, SLC12A2, SLC2A1, SMAD3, SMAD4, SSH1, TCF12, TNF, TNFAIP8, TRIO, USP9X, VAMP7, VEGFC, VGF, WASF1, WASL, WWTR1, ZEB1

Column: oncotarget-07-22245-s003.docx-2-Inversely_related
Genes (21): ACTN4, ARF1, C1QBP, CD24, CDC25B, CDC42, DIDO1, DPAGT1, DVL2, DYRK1B, ETS1, HES6, ILF3, LEP, LGALS1, MAPK8IP3, MTA1, PPFIA1, S100A4, SHC1, VEGFB

Column: oncotarget-07-22245-s003.docx-2-Inversely_related_2
Genes (23): ADAM9, ARHGAP21, ARRDC3, ASNS, CAT, EBI3, FAF1, GNAI1, IGFBP4, KRT19, LAMC2, MINDY3, PALLD, PRKN, RASA1, RNF144A, SMARCB1, SPRY2, STAT1, TIMP1, TPM3, VASP, WDR44

Column: oncotarget-07-22245-s004.docx-0-Expected
Caption: that both correlate and inversely correlate with the results of functional studies (Supplementary Tables S1–**S3**)
Genes (117): ABCC3, ACTN4, ADGRG1, AGTRAP, ARHGDIB, ATF3, B2M, BAG6, BECN1, BIN1, BST2, CAMK2N1, CBL, CCL3L3, CD83, CDCA4, CEACAM1, CEBPD, COMMD5, CXCL10, DACT3, DAXX, DIABLO, DKK3, DNAJA3, E2F7, EEF1E1, EFNB3, EI24, EIF1, EPHA2, FBXO2, GADD45A, GAL, GBP1, GDF15, GEMIN2, GNE, HMOX1, IFI16, IFIT3, IFITM1, IFITM3, IFNL1, IFNL2, IFNL3, IGFBP6, IL32, INCA1, IRF1, IRX3, JUND, LEPROT, LIMK1, LITAF, LPIN1, LRIG1, LRRC32, MAFG, MED25, MSX1, MUL1, NACC2, NAIF1, NDRG4, NDUFS3, NFKBIB, NKX3-1, NPTX1, NUMA1, NUP62, NUPR1, OAS3, PARP10, PCBP4, PHB1, PHF14, PHLPP2, PLAAT1, PLAAT4, PLSCR1, PMAIP1, PMP22, PTX3, QPCT, RALBP1, RAP1GAP, RASSF5, RHOB, RNH1, RPS6KA2, SAT1, SERPINA3, SIGIRR, SIRPA, SMARCA2, SMPD1, SOCS1, SOD2, SREBF1, STAT1, STAT2, STC1, TAP1, TIMP2, TNFAIP3, TNFRSF14, TNFRSF1B, TNFRSF9, TP53I11, TRAF1, TRIM22, TSC1, TSC22D3, UCP2, UXT, ZMPSTE24

Column: oncotarget-07-22245-s004.docx-0-Expected_2
Caption: that both correlate and inversely correlate with the results of functional studies (Supplementary Tables S1–**S3**)
Genes (238): ABCC9, ABL1, ACSL4, ACTB, ACVR2A, AFAP1, AGO2, AGO3, AGO4, AKIRIN1, AKT2, AKT3, ANXA2, AR, ARFGAP3, ASPM, ATAD2, ATMIN, AURKA, AURKB, B4GALT6, BAIAP2L1, BCAR3, BIRC5, BLM, BMI1, BUB1, BUB3, CALB1, CAMK4, CAMKK1, CCDC88A, CCN1, CCN2, CCNA2, CCNB1, CCND3, CD44, CDC16, CDC20, CDC45, CDCA2, CDCA8, CDK1, CDK19, CDT1, CENPF, CHEK1, CHN1, CITED2, CIZ1, CREB1, CSNK1G3, CTTN, DDAH1, DDX17, DHFR, DICER1, DIDO1, DKK1, DLGAP5, DOCK1, DUSP6, DVL2, DVL3, E2F8, ECT2, EGFR, EGLN1, EGR1, ELMO2, EOMES, EPAS1, EPS8, ERCC1, ERO1B, F11R, F2R, F2RL1, FAT4, FBXW11, FGF10, FGFR4, FOS, FOXM1, FOXQ1, FRS2, GAD1, GBF1, GNAI2, GPN3, H2AX, HAS2, HGF, HGS, HIF1A, HMMR, HOXB3, ID4, IL13RA1, IL2RG, INO80, IRS1, ITGA2, ITGB1, JAK2, KCNMA1, KDM5B, KIF11, KIF18A, KIF20A, KIF20B, KIF2A, KMT2C, KMT5B, KPNA2, KRAS, LAMC1, LBR, LCK, LDHA, LDLRAP1, LIN28B, LRP5, LSM1, MAD2L1, MALT1, MAP3K7, MAPK10, MAPK6, MBP, MCL1, MCM10, MCM4, MEF2C, MKI67, MSRA, NASP, NBN, NCAPG, NCOA2, NDRG1, NEDD4L, NEK2, NFAT5, NFIA, NFS1, NFYA, NR2C2, NRARP, NRG1, NTS, NUDT1, NUP98, P4HA1, PAK2, PAK4, PAPSS2, PBK, PCGF2, PDE5A, PDGFC, PDK1, PIK3R1, PIK3R3, PIP4K2A, PKM, PKP3, PLAG1, PLK1, PLXNB2, POLH, POLR3E, PPIA, PPP1R13L, PRKAA1, PRKCA, PRPS2, PTGER4, PTK2, PTP4A2, PTPN13, PTPN3, PTTG1, PXN, PYCARD, RAB22A, RACGAP1, RAF1, RAN, RAP1B, RGS2, RIPK1, RNF126, ROR1, RPRD1B, RPS6KB1, RRM2, RTKN2, SERPINB9, SGK1, SH3KBP1, SLC29A1, SLC2A1, SPTBN1, SS18, ST6GAL1, STAG1, STAT5B, TAB2, TACC3, TBX1, TCF4, TEAD4, TESK1, TGIF1, TOP2A, TP63, TPX2, TRIB2, TRPC1, TTK, TTLL4, TXNDC5, TYMS, UBE2C, UIMC1, USP47, USP7, VASP, VEGFC, VIM, WWTR1, YAP1, YBX1, YBX3, ZIC2, ZMYM2

Column: oncotarget-07-22245-s004.docx-0-Inversely_related
Caption: that both correlate and inversely correlate with the results of functional studies (Supplementary Tables S1–**S3**)
Genes (149): ABCG1, AKIRIN2, ALG13, ALS2, ANTXR1, ARF1, ARHGEF2, ATM, ATP5MC1, BAMBI, BATF2, BCL2A1, BCL2L1, BCL3, C1QBP, CBS, CBX7, CCL2, CCL20, CCL5, CD320, CD58, CDC25B, CDC42, CDK20, CDK4, CDK5R1, CDK6, CISD1, CLN3, CNPY2, COPS2, CORO1B, CSPG5, CTSD, CX3CL1, CXCL1, CXCL2, CYP1B1, DCLRE1A, DENND2B, DIXDC1, DPYSL2, DUSP12, DYRK1B, EBI3, EMP1, ESRRA, ETS1, EWSR1, FEZ1, FSTL3, GBP2, GCLC, GPC1, HMGB1, ICAM1, ICOSLG, ID3, IGF2BP3, IL15, IL15RA, ISG15, ISG20, JAG1, LAP3, LCN2, LIF, LMNA, LRPAP1, MAP1B, MED28, MGAT3, MNAT1, MST1, MVP, MYD88, MYH14, NACA, NAP1L1, NCOA4, NCOR2, NDEL1, NFKB1, NFKB2, NFKBIA, NOD2, NOLC1, NOP58, NOTCH4, PDCD10, PDCL3, PLAT, POLR2L, PPL, PPP1R15A, PRKAR2A, PRMT5, PRNP, PSMA4, PSMB10, PTP4A3, PTPMT1, RAB33A, RAC2, RALGDS, RCAN1, RCE1, RNASEH2B, S100A4, SDC4, SERPINH1, SET, SHC1, SKP2, SLC25A4, SLC3A2, SLC7A5, SNX12, SPTAN1, SRC, SRF, SRPK2, STAT5A, STMN3, STX3, SUMO2, TAGLN2, TBP, TFE3, TNF, TNFAIP8, TNFSF10, TNFSF9, TOP1MT, TPD52, TRNP1, TSPAN3, TXLNA, UBD, UPP1, USP18, VEGFB, VGF, WDR12, WLS, XBP1, YWHAG, ZFP36L1

Column: oncotarget-07-22245-s004.docx-0-Inversely_related_2
Caption: that both correlate and inversely correlate with the results of functional studies (Supplementary Tables S1–**S3**)
Genes (115): ABCC5, ADORA3, ADRA1A, AKAP12, APBB2, ARID4A, ARRDC3, ASPH, ATG5, B3GNT2, BACH2, BMP5, CAPRIN1, CASK, CASP3, CASP7, CAST, CAT, CBFB, CCNG2, CD55, CDKN3, CHEK2, CMA1, CNKSR1, CNN2, CNTN1, COL4A1, CTBP2, CTCF, CXADR, DAB2, DUX4, EGR2, EIF4G2, EMX2, ENPP1, ERRFI1, FBXO11, FOXA2, FOXF2, FOXN3, FRMD6, G3BP1, GJA1, HIPK2, HNRNPA1, IL1RN, ITGA6, KIF23, KIF2C, KLF10, KLHL13, KLK3, KRT7, LAMTOR3, LIN9, MACROH2A1, MERTK, MIB1, MINDY3, MTBP, NAB1, NDFIP1, NFIB, NFIX, NHERF1, NRP1, P4HA2, PATZ1, PDS5B, PHC1, PKP2, PLOD2, PLXNA3, PMEPA1, PSRC1, PTPN2, RAD17, RAD21, RANBP9, RASA1, RB1, RBL2, RND3, RTN4, RUNX1, SEC23A, SEMA3A, SESN1, SIAH1, SIRT2, SMPD2, SPRED1, SPRY1, SPRY2, SPRY4, SRGAP2, STARD13, SUV39H1, TCF12, TES, TFAM, TFPI, TGFBR2, TJP1, TNFRSF8, TOP1, TP53BP2, TRIB1, TRIM24, TSPYL2, USP10, WIPF1, WNK2

Column: oncotarget-07-22245-s004.docx-1-Expected
Caption: that both correlate and inversely correlate with the results of functional studies (Supplementary Tables S1–**S3**)
Genes (139): ADI1, ADORA2A, AKAP1, ANTXR1, ARHGDIB, ATF3, ATM, B2M, B4GALT5, BAG6, BECN1, BIN1, BOK, BRMS1, CANX, CASP4, CCL3L3, CDC42, CDK4, CDK6, CEBPD, CHMP5, CMIP, CNPY2, CSTB, CTSL, CX3CL1, CXCL10, CYP1B1, DAXX, DEDD2, DIABLO, DKK3, DNAJA3, DRAM1, DUSP2, EEF1E1, EFHC1, EIF2S1, EMP1, EPHA2, ETS1, FSTL3, GADD45A, GPC1, HCST, HMGB1, HS1BP3, HTATIP2, ICAM1, ID3, IFI16, IFIH1, IFIT2, IGFBP6, IL15, IRAK2, IRF1, IRF7, ISG15, ITGB3BP, LAMP1, LCN2, LIF, MAP1B, MAP3K8, MCOLN2, MLKL, MLLT11, MTCP1, MVP, MX1, MYD88, MYH9, NACC2, NCOR2, NFKBIB, NFKBIZ, NKX3-1, NOTCH4, NPTX1, NUMA1, NUPR1, OAS1, OAS3, OGDH, OLR1, PARP14, PI3, PLAAT1, PLAAT3, PLAT, PLSCR1, PMAIP1, PMP22, PPP1R15A, PPP1R15B, PRELID1, PRNP, PRR7, PTRH2, RAC2, RBM43, RFXANK, RHOB, RNF13, RPS6KA2, SAT1, SDC4, SDHC, SET, SFT2D2, SHC1, SHISA5, SIRPA, SLC25A4, SMARCA2, SMARCC1, SMPD1, SNN, SP110, SREBF1, SRPK2, STAT1, STAT2, STC1, TGFBI, TMEM158, TNF, TNFRSF1B, TNFRSF9, TNFSF10, TNFSF9, TP53I11, UBD, VGF, XAF1, ZC3H12A, ZNF622

Column: oncotarget-07-22245-s004.docx-1-Expected_2
Caption: that both correlate and inversely correlate with the results of functional studies (Supplementary Tables S1–**S3**)
Genes (217): ABCC4, ABCC5, ABCE1, ACSL4, ADRA1A, AGO2, AGO3, AGO4, AKAP12, AKT2, AKT3, ANXA2, ASAH2, ATAD2, ATMIN, AURKA, BCKDK, BIRC5, BLVRA, BMI1, BMP5, CALB1, CAMKK1, CAPRIN1, CAST, CASZ1, CAT, CBFB, CCN1, CCN2, CCND3, CCNI, CCT3, CCT5, CCT6A, CD44, CD55, CDC14A, CDC45, CDCA2, CDCP1, CENPA, CENPE, CENPF, CES1, CHEK1, CIT, CITED2, CKAP5, CLEC5A, COL4A1, CP, CREB1, CTBP2, CTCF, CTTN, CXADR, DEK, DHRS2, DICER1, DIDO1, DMD, DNAJB1, DPP8, DPYD, E2F8, EDNRB, EGFR, EGLN1, EGR2, EIF4G2, ELMO1, EMX2, EOMES, EPAS1, ERCC1, EXOC2, FAT4, FBXL5, FBXO5, FGF10, FIGNL1, FOXA2, FOXB1, FOXM1, GABRR1, GJB2, GLUD1, GPHN, HADHA, HAS2, HGF, HIF1A, HIPK3, HLTF, IL1RN, IRS1, ITGA2, JAK2, KCNMA1, KIF11, KIF14, KLK3, KNL1, KPNA2, LGMN, LRP2, MAP3K7, MCL1, MCM10, MED29, MEF2C, MERTK, MKI67, MOB3C, MTBP, NBN, NCAPG2, NCOA2, NDC80, NDRG1, NEK1, NEK2, NEK6, NFAT5, NFIB, NFIX, NFYA, NHEJ1, NOVA1, NR2C2, NRP1, NSF, NT5E, NTS, NUDT1, NUP58, PAK4, PARD3, PBK, PCNA, PDE4B, PDGFC, PDZK1, PIAS2, PIK3R1, PKM, PKP3, PLK1, PLK4, PON2, PPIA, PPP1R13L, PRKAA1, PRKCA, PSIP1, PTK2, PTP4A2, PXN, RABGGTB, RACGAP1, RAD18, RAF1, RAP1B, RB1, RBL2, RND3, RPS6KB1, RRM2, SERP1, SERPINB9, SGK1, SIAH2, SLC2A1, SLC4A7, SMN1, SORBS2, SOX21, SP3, SPC25, SPG7, SPRY2, SRI, ST6GAL1, STAT5B, STIL, STK40, TAB2, TACC3, TBL1XR1, TCF4, TFAM, TGFBR2, TNFRSF10D, TOP2B, TP63, TPM3, TPX2, TRIB1, TRIM24, TRPC1, TUBB3, TXNDC5, TYMS, UBE2C, UIMC1, USP10, USP47, VASP, VEGFC, VPS13A, WEE1, YAP1, YBX1, YBX3, ZMYM2, ZNF184
